Gene lists read by software from the paper's tables and supplementary files (Rummagene). Names were converted to human gene symbols, whatever the organism studied; row order is not kept.

Genes (7): EMP2, HOXD8, HOXD9, MYO1G, NACAD, ZFP14, ZFP82
Column: JBMR-37-1500-s001.xlsx-Supplementary_table_5-Unnamed_1
Caption: the 17 bone samples we identified 6612 known lncRNAs and 2440 novel lncRNAs (Tables **S1**)  Table S1. Supporting information Table S2 Table S3 Table S4 Table S5  Click here for additional data file

Paper: PMC9545622
